Gene lists read by software from the paper's tables and supplementary files (Rummagene). Names were converted to human gene symbols, whatever the organism studied; row order is not kept.

Genes (26): ABHD16A AGPAT1 B3GLCT BAG6 BLOC1S1 CFI DXO HERPUD1 HLA-DQB1 HLA-DQB2 HTRA1 KCNT2 MEPCE PARP12 PILRA PILRB PLA2G12A PLEKHA1 POLDIP2 RLBP1 RNF5 SKIC2 TSC22D4 VMA12 WHR1 ZCWPW1
Column: 41598_2020_58510_MOESM5_ESM.xlsx-Sheet1-Supplementary_Table_S3_Comparison_to_retinal_TWAS_of_Ratnapriya_et_al_2019_ref_1; 41598_2020_58510_MOESM5_ESM.xlsx-Sheet1-Unnamed_1
Caption: Supplementary Information5

Genes (17): APOE B3GLCT C3 CETP CFH CFI CNN2 COL4A3 COL8A1 LIPC MMP9 RAD51B SLC16A8 TGFBR1 TNFRSF10A TRPM3 VEGFA
Column: 41598_2020_Article_58510.nxml--Locus_name
Caption: genes are linked to loci of complex eye diseases and traits, namely RDH5 and COL4A**3**  AMD-associated genes overlapping pleiotropic lociBCAR1CFDP1TMEM170ABAIAP2L2ALDH1A2ULK3COL4A3PMS2P1STAG3L5PPILRBPILRAZCWPW1TSC22D4NYAP1RP11.325F22.2PLEKHA1ARMS2HTRA1RDH5RIN3CETPFUT2MAMSTR

Genes (20): ALDH1A2 ARMS2 BAIAP2L2 BCAR1 CETP CFDP1 COL4A3 FUT2 HTRA1 MAMSTR NYAP1 PILRA PILRB PLEKHA1 RDH5 RIN3 TMEM170A TSC22D4 ULK3 ZCWPW1
Column: 41598_2020_Article_58510.nxml--Gene

Genes (92): ABCA7 ACADSB ADAM19 ADGRG1 ALDH1A2 ARMS2 ASPM ATE1 B3GLCT BAIAP2L2 BCAR1 BLOC1S1 BLOC1S3 BTBD16 C1orf21 CASP6 CBY1 CD55 CEP57 CETP CFDP1 CFH CFHR1 CFHR3 CFHR4 CFI CNN2 COL4A3 CR2 DENND1B DMBT1 DMPK F13B FAAP100 FGFR2 FUT2 GPR108 GRIN3B GTF2F1 HERPUD1 HTRA1 IKZF5 IP6K3 KCNT2 LHX9 LILRA3 LIPC MAMSTR MCUB MED16 NDUFB3 NEURL2 NIT2 NLRC5 NOSTRIN NPLOC4 NYAP1 PDE6G PICK1 PILRA PILRB PLA2G12A PLEKHA1 PLEKHH1 PLTP POLDIP2 PPIL3 PPP2R5D RDH5 RELB RIN3 RORB SLC12A5 SPATA25 STAG3 TACC2 TBC1D23 TGFBR1 TMEM170A TMEM45A TMEM97 TNFRSF10A TOMM70 TRPM3 TSC22D4 ULK3 USP7 VMA12 ZBTB41 ZCWPW1 ZFP37 ZKSCAN1
Column: 41598_2020_58510_MOESM3_ESM.xlsx-Sheet_2-Supplementary_Table_S1b_Statistically_significant_AMD-associated_genes_Q-Value_1x10-3; 41598_2020_58510_MOESM1_ESM.xlsx-Sheet_2-Unnamed_1
Caption: Supplementary Information3

Genes (91): ABCA7 ACADSB ADAM19 ADGRG1 ALDH1A2 ARMS2 ASPM ATE1 B3GLCT BAIAP2L2 BCAR1 BLOC1S1 BLOC1S3 BTBD16 C1orf21 CASP6 CBY1 CD55 CEP57 CETP CFDP1 CFH CFHR1 CFHR3 CFHR4 CFI CNN2 COL4A3 CR2 DENND1B DMBT1 DMPK F13B FAAP100 FGFR2 FUT2 GPR108 GRIN3B GTF2F1 HERPUD1 HTRA1 IKZF5 IP6K3 KCNT2 LHX9 LIPC MAMSTR MCUB MED16 NDUFB3 NEURL2 NIT2 NLRC5 NOSTRIN NPLOC4 NYAP1 PDE6G PICK1 PILRA PILRB PLA2G12A PLEKHA1 PLEKHH1 PLTP POLDIP2 PPIL3 PPP2R5D RDH5 RELB RIN3 RORB SLC12A5 SPATA25 STAG3 TACC2 TBC1D23 TGFBR1 TMEM170A TMEM45A TMEM97 TNFRSF10A TOMM70 TRPM3 TSC22D4 ULK3 USP7 VMA12 ZBTB41 ZCWPW1 ZFP37 ZKSCAN1
Column: 41598_2020_58510_MOESM3_ESM.xlsx-Sheet_2-Unnamed_1
Caption: Supplementary Information3

Genes (75): ABCA7 ACADSB ADGRG1 ALDH1A2 ARMS2 ASPM ATE1 B3GLCT BAIAP2L2 BCAR1 BLOC1S3 BTBD16 CASP6 CBY1 CETP CFDP1 CFH CFHR1 CFHR3 CFHR4 CFI CNN2 COL4A3 DENND1B DMBT1 DMPK F13B FAAP100 FGFR2 GPR108 GRIN3B GTF2F1 HERPUD1 HTRA1 IKZF5 KCNT2 LHX9 LIPC MCUB MED16 NEURL2 NIT2 NLRC5 NPLOC4 NYAP1 PDE6G PICK1 PILRA PILRB PLA2G12A PLEKHA1 PLEKHH1 PLTP POLDIP2 PPP2R5D RDH5 RELB RORB SLC12A5 SPATA25 STAG3 TACC2 TBC1D23 TGFBR1 TMEM170A TMEM45A TMEM97 TNFRSF10A TOMM70 TRPM3 TSC22D4 VMA12 ZBTB41 ZCWPW1 ZKSCAN1
Column: 41598_2020_58510_MOESM3_ESM.xlsx-Sheet_3-Supplementary_Table_S1c_Statistically_significant_AMD-associated_genes_Q-Value_1x10-3
Caption: Supplementary Information3

Paper: PMC6994629
